Paper: PMC10954972
Source: Rummagene, which extracts columns of genes from supplementary tables. Genes are given as human symbols even where the study used another organism, and not in the table's order.

Column: 125_2024_6105_MOESM2_ESM.xlsx-Sheet_1-Unnamed_1
Genes (90): FETUB, FCER2, HINT1, IL36B, SMAD3, ADIPOQ, MMP8, MATN2, FCN1, ACAN, FLRT3, MIA, CST1, AFP, MET, PAFAH1B2, CCL27, CSRP3, PCNA, CKB, WFIKKN2, RBM39, ERBB3, AGER, TNFRSF1A, MMP2, CDNF, HSD17B10, CLC, SCGB2A1, NUDCD3, ANXA5, SYNCRIP, NPPA, KLK8, ARSA, PIK3CG, PLA2G2A, SAA1, CCL1, IL17B, EHMT2, F11, TNFAIP6, MSN, SERPINA4, APOM, CST2, POSTN, MFGE8, JAK2, NTN1, CHL1, SORCS2, MMP9, INS, NTRK3, CST6, ZAP70, KIR3DS1, PDE2A, SERPING1, NOTCH3, COL18A1, PAK5, CCL20, DSC2, CCL14, CST5, OSM, TNFRSF14, IL17F, GPC3, C5, LGALS3, ADAMTS5, LPO, RSPO2, IL1RAP, SIGLEC9, CRYZL1, TPM2, CCN6, UNC5D, MAP2K1, RET, STAT6, GSTP1, PPBP, MMP1
